Paper: PMC8491982
Gene lists read by software from the paper's tables and supplementary files (Rummagene). Names were converted to human gene symbols, whatever the organism studied; row order is not kept.

Column: Table_2.xlsx-Sheet1-GeneID
Caption: expressed genes in GB and LGG can be found in Supplementary Tables S1 and **S2**  Click here for additional data file
Genes (1219): AACS AAK1 ABCG4 ABLIM2 ABTB1 ACE ACOT4 ACOT7 ACP3 ACVR1B ADAM11 ADAM12 ADAM23 ADAMTS7 ADAMTSL1 ADARB1 ADCY1 ADCY3 ADCY9 ADCYAP1 ADGRB2 ADGRL2 ADORA1 ADSS2 ADTRP AFG3L2 AFP AGAP1 AGBL4 AGRN AHNAK2 AK5 AK7 AKR1E2 ALDH1A3 ALOX15 AMBP AMIGO1 ANKEF1 ANKMY2 ANKRD11 ANKRD34A ANKRD34B ANKRD45 ANKRD65 ANO3 AP1S3 APCDD1L APLP2 AQP1 AQP7B ARHGAP20 ARHGEF35 ARHGEF5 ARL6 ARMC9 ARSJ ART3 ASB2 ASMT ASMTL ASPHD2 ASS1 ATAD3C ATF7IP2 ATG9B ATP1A1 ATP1A4 ATP2B1 ATP2B2 ATP2B3 ATP6V0A4 ATXN3 ATXN7L3 AVPR1A AWAT2 B3GALNT1 B3GNT3 B3GNT4 B3GNT7 B4GALNT3 B4GALT6 BAAT BARX2 BBC3 BBS7 BCAM BCAS4 BCAT1 BCL11A BDH1 BEAN1 BFSP1 BIK BMPR1A BNC1 BNIP5 BRI3BP BRSK1 BSCL2 BTBD17 BTBD9 BTN1A1 C10orf105 C10orf67 C11orf87 C11orf97 C14orf39 C1orf115 C1orf21 C1orf216 C22orf15 C3orf49 C3orf80 C4BPA C4orf50 C6orf141 CA3 CA7 CABP1 CABYR CACNA1B CACNA1G CACNA1H CACNB2 CACNB3 CACNG3 CACNG8 CADPS2 CALB1 CALHM1 CALM3 CALY CAMK2A CAMK2B CAMKK1 CAMKK2 CAMKV CAP2 CAPN12 CAPN5 CAV2 CAVIN4 CBLN2 CBLN3 CCDC116 CCDC122 CCDC60 CCDC8 CCDC9B CCL13 CCL17 CCL18 CCN4 CCNA1 CCNDBP1 CCNO CD163L1 CD177 CD248 CD274 CD5 CD6 CD70 CD79B CD99 CDH17 CDH19 CDH3 CDH8 CDK5R2 CDKL2 CDKL5 CDR2 CDS1 CELSR2 CEP170B CES4A CFAP141 CFAP221 CFAP251 CFAP299 CFAP45 CFAP57 CFAP92 CFAP97D1 CGA CGB7 CHAD CHD5 CHI3L1 CHM CHN1 CHPF2 CHRM1 CHRM2 CHRM3 CHRNA3 CHRNA6 CHRNB4 CHST2 CHST8 CHSY3 CIBAR2 CIDEA CILP2 CIMAP1C CIMIP5 CLCN1 CLCN4 CLEC5A CLIC6 CLPSL1 CLPSL2 CLSTN1 CLSTN3 CLTCL1 CLUL1 CLXN CMIP CMKLR1 CNGB1 CNIH3 CNN1 CNNM1 CNTNAP3B COCH COL13A1 COL18A1 COL19A1 COL1A1 COL1A2 COL23A1 COL24A1 COL26A1 COL2A1 COL3A1 COL5A1 COL5A2 COL6A1 COL6A2 COL9A1 COL9A3 COLEC10 CORO2A CPNE7 CPNE9 CPZ CRACDL CREB3L3 CREB5 CRHR1 CRLS1 CT45A10 CTHRC1 CTSV CUL1 CUL7 CXCL10 CXCL3 CXCL9 CYB561 CYGB CYP11A1 CYP26A1 CYP26B1 CYP4X1 DCAF6 DCLK3 DDN DDX3X DDX3Y DERL3 DGKE DGKZ DHRSX DIRAS2 DIRAS3 DKK2 DLGAP2 DLK1 DLX6 DMC1 DMRT2 DMTN DNAAF19 DNAH8 DNAI3 DNAJB6 DNAJC22 DNAJC5G DNASE1L3 DNM1 DOC2A DOC2B DOP1B DPEP1 DPYS DQX1 DRAXIN DRC1 DRC2 DUSP3 DUSP6 DYNC1I1 DYNLT5 EBF2 EDAR EEF1A2 EEIG2 EFCAB10 EFCC1 EFNB2 EIF1AX EIF1AY EIF2S3 EIF4E3 EIF5A2 ELAPOR1 ELFN1 ELMOD1 ELOVL3 EMILIN2 EMX1 ENAH ENC1 ENO4 ENTPD3 ENTREP2 EPB41L3 EPB41L4B EPDR1 EPHA2 EPHA5 EPHA7 EPHB6 EPHX4 ERICH3 ERICH5 ESM1 ESPN ESPNL ESYT3 ETNK2 ETV7 EVPL EXTL1 EXTL3 EYA4 F2RL1 F2RL3 FADS6 FAM131A FAM163A FAM174B FAM181B FAM20C FAM216B FAM240C FAM3D FAM43A FAM50B FAM78B FAM81B FAR2 FBLIM1 FBLN7 FBXL16 FBXL18 FBXL2 FBXO16 FBXO33 FBXO39 FBXO9 FCGR2B FEV FEZF2 FGF10 FGF22 FGF3 FHAD1 FILIP1 FKBP1B FKBP9 FMN1 FOXI3 FOXP4 FRAS1 FREM3 FRMPD3 FRMPD4 FSCN1 FSCN2 FSTL1 FSTL4 FZD5 FZD8 GABRA6 GABRB2 GABRG3 GALNT11 GALNT12 GALNT5 GARS1 GAS7 GBX1 GCNT4 GDA GDF10 GDF6 GDPD5 GEMIN8 GFOD1 GFRA4 GGT6 GGTA1 GINS3 GJB3 GLB1L3 GLCE GLS GLS2 GLT1D1 GNB5 GNG13 GNG3 GORAB GOT1 GPA33 GPR143 GPR26 GPRASP1 GPRC5C GPX8 GRB10 GRB14 GREM1 GRIN1 GRIN2A GRIN2B GRK6 GRM2 GRM4 GRM7 GSDMC GSTM5 GTPBP6 GUCA1A GUCY2D GZF1 H2AC11 H2AC16 H2AJ H4C16 HABP2 HAND2 HBG2 HCAR1 HCN1 HCRTR2 HID1 HIPK4 HIVEP2 HK1 HMGA2 HMX3 HNF4A HOATZ HOXB13 HOXC10 HOXC12 HOXC13 HPCAL1 HPRT1 HRH2 HS3ST3A1 HS3ST3B1 HS3ST4 HS6ST3 HSF2BP HSPA12A HSPA1A HSPA1L HSPA4L HSPB7 HTATSF1 HTRA3 HUNK HYOU1 ICA1 ICAM5 ID1 IFNGR2 IFNL4 IFT54 IGF2 IGF2BP2 IGF2BP3 IGFBP3 IL17RB IL17REL IL1RAP IL1RAPL2 IL27RA IL3RA IL5RA INF2 INPP4A INPP5F IPCEF1 IQCF3 IQSEC1 ISL2 ISLR ISLR2 ISM2 ITIH1 ITIH6 ITPKA ITPR1 JHY JPH1 KALRN KATNB1 KCNA1 KCNA2 KCNA3 KCNAB2 KCNB2 KCNC3 KCNC4 KCND1 KCND3 KCNG1 KCNG3 KCNH3 KCNH4 KCNH5 KCNIP4 KCNJ12 KCNJ13 KCNJ3 KCNJ4 KCNK5 KCNK9 KCNN4 KCNQ3 KCNQ4 KCNS3 KCNT1 KCNV1 KCTD15 KCTD16 KDELR3 KDM5C KDM5D KDM6A KIAA0513 KIAA1217 KIF12 KIF17 KIFC3 KIRREL2 KISS1R KLC2 KLF8 KLHL14 KLHL26 KLHL29 KLHL34 KLK2 KLK3 KLK5 KLK7 KLRC1 KMO KRT17 KRT222 KRT31 KRT7 KRT81 KRT86 L1TD1 L3MBTL2 LAMB1 LAMC3 LAYN LBX1 LCAT LCN1 LCTL LDAF1 LDB2 LDHB LDLRAD2 LEF1 LENEP LGALS3 LGI2 LHX2 LHX4 LILRB5 LIMK1 LINGO2 LINGO4 LIPH LMLN LMO7 LMTK2 LNX1 LONRF2 LOX LOXHD1 LOXL1 LRFN2 LRPAP1 LRRC15 LRRC2 LRRC36 LRRC43 LRRC61 LRRC7 LRRC73 LRRC9 LRRFIP2 LRRIQ1 LRRK2 LTF LUZP1 LYNX1 LYPD8 LZTS1 MAB21L2 MAEA MAFA MAGEC1 MAL2 MAML3 MAOB MAP2K4 MAP3K21 MAP3K9 MAPK13 MARK2 MAS1 MAST3 MAT1A MATCAP2 MBOAT7 MBTPS1 MCF2L MCHR2 MCIDAS MCOLN2 MCOLN3 MCTP1 MEF2C MEF2D MET METTL21C MFAP2 MFSD12 MGLL MIA MIF4GD MMP11 MMP17 MMP9 MMRN1 MNMIP1 MORN3 MPO MPPED1 MRGPRE MRPS17 MT1G MTA1 MTMR1 MTUS2 MUC3A MXRA7 MYO15A MYO1B MYO3A MYO3B MYO5B MYOZ3 N4BP3 NAGPA NBPF15 NCALD NCDN NCEH1 NCMAP NDEL1 NEFL NEFM NEK10 NEK6 NELL1 NEMP2 NEUROD2 NEUROD6 NEUROG2 NFE2L3 NFIX NGB NGEF NGFR NHLH1 NHLRC4 NHSL3 NIPAL2 NIPAL3 NKD2 NLGN4X NLGN4Y NLK NLRP2 NNAT NOS1 NOS1AP NPAS1 NPAS2 NPBWR2 NPHS1 NPM2 NPR3 NPTN NPTX1 NPTX2 NPY1R NPY5R NR5A1 NRG4 NRGN NRIP3 NRK NSF NTSR1 NUAK1 NUDCD3 NUP62CL NUPR2 NWD2 NXPH4 NXT2 OAF OCA2 OCIAD2 OFD1 OLFM3 OLFM4 OPN1SW OPN3 OPRL1 OR14I1 OR2W3 OR51E1 OR51E2 OR52N4 OSBP2 OSBPL10 OTOS OTP OVOL2 OXCT2 OXGR1 P2RX5 P2RY2 PACSIN3 PAK1 PALM2AKAP2 PAMR1 PAPPA PARVB PASK PAX2 PAX7 PCDH11Y PCDHA13 PCDHAC2 PCDHB4 PCDHGA5 PCDHGA7 PCDHGB3 PCDHGC5 PCLO PDE1B PDE4C PDE6A PDGFA PDGFD PDK1 PDXP PDZD7 PGA5 PHF24 PHLDA2 PHYHIP PI4KA PIM3 PIP5K1C PISD PITPNM1 PITPNM3 PITX1 PITX2 PKHD1 PLA2G2A PLA2G3 PLA2G4D PLAAT5 PLAG1 PLAT PLCD3 PLCXD1 PLD6 PLEK2 PLEKHA1 PLEKHG4B PLK2 PLN PLPP7 PLXNA1 PLXND1 PNMA8B PNMA8C PNPLA4 PODNL1 POPDC3 POSTN POU3F1 PP2D1 PPARGC1B PPEF1 PPFIA4 PPFIBP1 PPL PPM1J PPP1R13L PPP1R16B PPP2R5D PPP3R1 PRAC2 PRDM12 PRDM2 PRDM7 PREP PREPL PRKACA PRKAR1B PRKCB PRKCG PRKCZ PROC PROKR2 PRPS2 PRRG3 PRRT3 PRSS16 PRSS3 PRSS56 PRTN3 PSPC1 PTCHD4 PTGFRN PTK2B PTPN3 PTPN9 PTPRU PTX3 PUDP PYGB QPCT QSOX1 R3HDM1 RAB11FIP5 RAB15 RAB26 RAB36 RAB3A RAB3B RAB3D RALB RAP1GAP2 RAP1GDS1 RASEF RASGRF2 RASSF10 RASSF7 RAX RBBP7 RBFOX1 RBFOX3 RBM24 RBP1 RCAN3 RD3 RELL2 RERG RESP18 RFPL2 RFPL4B RFX8 RGS14 RGS4 RGS7BP RGS9 RHBDF1 RHEBL1 RHOBTB2 RHOD RILP RIMBP2 RIMKLA RIMS1 RIMS3 RIN1 RIPPLY3 RNF128 RNF175 RNF212 RNF222 RNF43 ROPN1L ROR2 ROS1 RPH3A RPL39L RPP25 RPS4Y1 RPS6KA3 RS1 RSPH9 RTN4RL1 RTP1 RUSC1 RXFP1 RXFP3 RYR2 SACK1D SACK1F SACK1G SAGE1 SAMD12 SBNO1 SCN1B SCN2A SCN2B SCN4B SCN5A SCN8A SCN9A SCRN1 SDC1 SDK2 SDR42E2 SEC61G SELENOM SEMA3F SEMA4C SEMA4F SEMA7A SEPTIN5 SEPTIN6 SERPIND1 SERPINF1 SERPINI1 SERTAD4 SERTM1 SFRP1 SFRP5 SGCA SH2D4A SH2D5 SH3KBP1 SHANK3 SHH SHQ1 SIAH3 SIX3 SIX6 SLC12A5 SLC12A7 SLC16A10 SLC16A11 SLC18A1 SLC22A10 SLC22A23 SLC22A8 SLC22A9 SLC25A53 SLC26A4 SLC27A2 SLC27A4 SLC30A3 SLC35D4 SLC38A4 SLC39A10 SLC39A4 SLC44A4 SLC45A4 SLC46A2 SLC47A1 SLC4A11 SLC52A1 SLC60A1 SLC66A3 SLC6A17 SLC6A7 SLC7A4 SLC9A1 SLIT2 SMC4 SMIM10L2A SMIM10L2B SMIM17 SMIM24 SMIM43 SMTNL2 SMYD2 SNAP25 SNCA SNCG SNPH SNTG2 SNX10 SOWAHA SOWAHB SOX2 SPAG17 SPAG6 SPATA18 SPATA21 SPATA2L SPATA6L SPCS3 SPECC1 SPEF2 SPMAP2L SPMIP8 SPON2 SPRED3 SPRY1 SPRY4 SPTA1 SPTB SRD5A2 SRY SSC5D SSX2IP ST6GAL2 ST6GALNAC5 ST8SIA5 STAC2 STARD13 STAT4 STMND1 STOML3 STPG1 STRBP STS STX1A STXBP1 SV2B SYAP1 SYNC SYNGR1 SYNPO SYT1 SYT7 TACR2 TAFA3 TAGLN2 TAS2R20 TBL1Y TBR1 TBX1 TBX21 TCERG1L TCIM TEAD3 TENM3 TENT5B TESC TESMIN TESPA1 TEX2 TFR2 TG TGOLN2 THAP8 THBS1 THBS4 THEM5 THEMIS THSD1 THY1 TIMP1 TIPE1 TJP2 TLL2 TLN2 TLX2 TMEM114 TMEM127 TMEM132C TMEM132D TMEM17 TMEM171 TMEM200B TMEM221 TMEM255B TMEM266 TMEM268 TMEM52 TMEM61 TMEM63B TMSB4Y TMT1B TNFRSF19 TNFRSF4 TNFRSF8 TNFSF14 TNFSF9 TNIP3 TOM1L1 TOR1A TP63 TPBG TPBGL TRABD2A TRANK1 TRAPPC2 TRARG1 TRH TRIB2 TRIM54 TRNP1 TRPA1 TRPM8 TRPV4 TSFM TSHR TSPAN31 TSPY2 TSPYL5 TSTD1 TTC22 TTC39C TTL TUBA4A TUBA4B TWIST1 TWIST2 TXLNB TXLNG UBA1 UBE2E1 UBE3C UCHL1 UGP2 ULBP1 ULBP3 UMODL1 UNC5B UNC5D USP6 USP9X USP9Y UTY VASH2 VASN VAX1 VEGFA VGLL2 VIPR1 VSIG2 VSTM1 VSTM5 VWA1 VWA5B2 VWA7 WDR72 WFDC2 WIPF3 WNT1 WNT10A WNT10B WNT4 WNT6 XG XK YDJC YWHAG YWHAH ZBED1 ZBTB47 ZBTB5 ZBTB7A ZC2HC1C ZCCHC12 ZCCHC18 ZDHHC23 ZDHHC5 ZFX ZFY ZFYVE28 ZMYND10 ZMYND12 ZNF365 ZNF534 ZNF541 ZNF679 ZNF831 ZRSR2 ZSCAN10 ZYG11A

Column: Table_2.xlsx-Sheet1-Gene_Symbol
Caption: expressed genes in GB and LGG can be found in Supplementary Tables S1 and **S2**  Click here for additional data file
Genes (1222): AACS AAK1 ABCG4 ABLIM2 ABTB1 ACE ACOT4 ACOT7 ACP3 ACVR1B ADAM11 ADAM12 ADAM23 ADAMTS7 ADAMTSL1 ADARB1 ADCY1 ADCY3 ADCY9 ADCYAP1 ADGRB2 ADGRL2 ADORA1 ADSS2 ADTRP AFG3L2 AFP AGAP1 AGBL4 AGRN AHNAK2 AK5 AK7 AKR1E2 ALDH1A3 ALOX15 AMBP AMIGO1 ANKEF1 ANKMY2 ANKRD11 ANKRD34A ANKRD34B ANKRD45 ANKRD65 ANO3 AP1S3 APCDD1L APLP2 AQP1 ARHGAP20 ARHGEF35 ARHGEF5 ARL6 ARMC9 ARSJ ART3 ASB2 ASMT ASMTL ASPHD2 ASS1 ATAD3C ATF7IP2 ATG9B ATP1A1 ATP1A4 ATP2B1 ATP2B2 ATP2B3 ATP6V0A4 ATXN3 ATXN7L3 AVPR1A AWAT2 B3GALNT1 B3GNT3 B3GNT4 B3GNT7 B4GALNT3 B4GALT6 BAAT BARX2 BBC3 BBS7 BCAM BCAS4 BCAT1 BCL11A BDH1 BEAN1 BFSP1 BIK BMPR1A BNC1 BNIP5 BRI3BP BRSK1 BSCL2 BTBD17 BTBD9 BTN1A1 BUB1B-PAK6 C10orf105 C10orf67 C11orf87 C11orf97 C14orf39 C1orf115 C1orf21 C1orf216 C22orf15 C3orf49 C3orf80 C4BPA C4orf50 C6orf141 CA3 CA7 CABP1 CABYR CACNA1B CACNA1G CACNA1H CACNB2 CACNB3 CACNG3 CACNG8 CADPS2 CALB1 CALHM1 CALM3 CALY CAMK2A CAMK2B CAMKK1 CAMKK2 CAMKV CAP2 CAPN12 CAPN5 CAV2 CAVIN4 CBLN2 CBLN3 CCDC116 CCDC122 CCDC60 CCDC8 CCDC9B CCL13 CCL17 CCL18 CCN4 CCNA1 CCNDBP1 CCNO CD163L1 CD177 CD248 CD274 CD5 CD6 CD70 CD79B CD99 CDH17 CDH19 CDH3 CDH8 CDK5R2 CDKL2 CDKL5 CDR2 CDS1 CELSR2 CEP170B CES4A CFAP141 CFAP221 CFAP251 CFAP299 CFAP45 CFAP57 CFAP92 CFAP97D1 CGA CGB7 CHAD CHD5 CHI3L1 CHM CHN1 CHPF2 CHRM1 CHRM2 CHRM3 CHRNA3 CHRNA6 CHRNB4 CHST2 CHST8 CHSY3 CIBAR2 CIDEA CILP2 CIMAP1C CIMIP5 CLCN1 CLCN4 CLEC5A CLIC6 CLPSL1 CLPSL2 CLSTN1 CLSTN3 CLTCL1 CLUL1 CLXN CMIP CMKLR1 CNGB1 CNIH3 CNN1 CNNM1 CNTNAP3B COCH COL13A1 COL18A1 COL19A1 COL1A1 COL1A2 COL23A1 COL24A1 COL26A1 COL2A1 COL3A1 COL5A1 COL5A2 COL6A1 COL6A2 COL9A1 COL9A3 COLEC10 CORO2A CPNE7 CPNE9 CPZ CRACDL CREB3L3 CREB5 CRHR1 CRLS1 CT45A10 CTHRC1 CTSV CUL1 CUL7 CXCL10 CXCL3 CXCL9 CYB561 CYGB CYP11A1 CYP26A1 CYP26B1 CYP4X1 DCAF6 DCLK3 DDN DDX3X DDX3Y DERL3 DGKE DGKZ DHRSX DIRAS2 DIRAS3 DKK2 DLGAP2 DLK1 DLX6 DMC1 DMRT2 DMTN DNAAF19 DNAH8 DNAI3 DNAJB6 DNAJC22 DNAJC5G DNASE1L3 DNM1 DOC2A DOC2B DOP1B DPEP1 DPYS DQX1 DRAXIN DRC1 DRC2 DUSP3 DUSP6 DYNC1I1 DYNLT5 EBF2 EDAR EEF1A2 EEIG2 EFCAB10 EFCC1 EFNB2 EIF1AX EIF1AY EIF2S3 EIF4E3 EIF5A2 ELAPOR1 ELFN1 ELMOD1 ELOVL3 EMILIN2 EMX1 ENAH ENC1 ENO4 ENTPD3 ENTREP2 EPB41L3 EPB41L4B EPDR1 EPHA2 EPHA5 EPHA7 EPHB6 EPHX4 ERICH3 ERICH5 ESM1 ESPN ESPNL ESYT3 ETNK2 ETV7 EVPL EXTL1 EXTL3 EYA4 F2RL1 F2RL3 FADS6 FAM131A FAM163A FAM174B FAM181B FAM20C FAM216B FAM240C FAM3D FAM43A FAM50B FAM78B FAM81B FAR2 FBLIM1 FBLN7 FBXL16 FBXL18 FBXL2 FBXO16 FBXO33 FBXO39 FBXO9 FCGR2B FEV FEZF2 FGF10 FGF22 FGF3 FHAD1 FILIP1 FKBP1B FKBP9 FMN1 FOXI3 FOXP4 FRAS1 FREM3 FRMPD3 FRMPD4 FSCN1 FSCN2 FSTL1 FSTL4 FZD5 FZD8 GABRA6 GABRB2 GABRG3 GALNT11 GALNT12 GALNT5 GARS1 GAS7 GBX1 GCNT4 GDA GDF10 GDF6 GDPD5 GEMIN8 GFOD1 GFRA4 GGT6 GGTA1 GINS3 GJB3 GLB1L3 GLCE GLS GLS2 GLT1D1 GNB5 GNG13 GNG3 GORAB GOT1 GPA33 GPR143 GPR26 GPRASP1 GPRC5C GPX8 GRB10 GRB14 GREM1 GRIN1 GRIN2A GRIN2B GRK6 GRM2 GRM4 GRM7 GSDMC GSTM5 GTPBP6 GUCA1A GUCY2D GZF1 H2AC11 H2AC16 H2AJ HABP2 HAND2 HBG2 HCAR1 HCN1 HCRTR2 HID1 HIPK4 HIVEP2 HK1 HMGA2 HMX3 HNF4A HOATZ HOXB13 HOXC10 HOXC12 HOXC13 HPCAL1 HPRT1 HRH2 HS3ST3A1 HS3ST3B1 HS3ST4 HS6ST3 HSF2BP HSPA12A HSPA1A HSPA1L HSPA4L HSPB7 HTATSF1 HTRA3 HUNK HYOU1 ICA1 ICAM5 ID1 IFNGR2 IFNL4 IFT54 IGF2 IGF2BP2 IGF2BP3 IGFBP3 IL17RB IL17REL IL1RAP IL1RAPL2 IL27RA IL3RA IL5RA INF2 INPP4A INPP5F IPCEF1 IQCF3 IQSEC1 ISL2 ISLR ISLR2 ISM2 ITIH1 ITIH6 ITPKA ITPR1 JHY JPH1 KALRN KATNB1 KCNA1 KCNA2 KCNA3 KCNAB2 KCNB2 KCNC3 KCNC4 KCND1 KCND3 KCNG1 KCNG3 KCNH3 KCNH4 KCNH5 KCNIP4 KCNJ12 KCNJ13 KCNJ3 KCNJ4 KCNK5 KCNK9 KCNN4 KCNQ3 KCNQ4 KCNS3 KCNT1 KCNV1 KCTD15 KCTD16 KDELR3 KDM5C KDM5D KDM6A KIAA0513 KIAA1217 KIF12 KIF17 KIFC3 KIRREL2 KISS1R KLC2 KLF8 KLHL14 KLHL26 KLHL29 KLHL34 KLK2 KLK3 KLK5 KLK7 KLRC1 KMO KRT17 KRT222 KRT31 KRT7 KRT81 KRT86 L1TD1 L3MBTL2 LAMB1 LAMC3 LAYN LBX1 LCAT LCN1 LCTL LDAF1 LDB2 LDHB LDLRAD2 LEF1 LENEP LGALS3 LGI2 LHX2 LHX4 LILRB5 LIMK1 LINGO2 LINGO4 LIPH LMLN LMO7 LMTK2 LNX1 LONRF2 LOX LOXHD1 LOXL1 LRFN2 LRPAP1 LRRC15 LRRC2 LRRC36 LRRC43 LRRC61 LRRC7 LRRC73 LRRC9 LRRFIP2 LRRIQ1 LRRK2 LTF LUZP1 LYNX1 LYPD8 LZTS1 MAB21L2 MAEA MAFA MAGEC1 MAL2 MAML3 MAOB MAP2K4 MAP3K21 MAP3K9 MAPK13 MARK2 MAS1 MAST3 MAT1A MATCAP2 MBOAT7 MBTPS1 MCF2L MCHR2 MCIDAS MCOLN2 MCOLN3 MCTP1 MEF2C MEF2D MET METTL21C MFAP2 MFSD12 MGLL MIA MIF4GD MMP11 MMP17 MMP9 MMRN1 MNMIP1 MORN3 MPO MPPED1 MRGPRE MRPS17 MSANTD3-TMEFF1 MT1G MTA1 MTMR1 MTUS2 MUC3A MXRA7 MYO15A MYO1B MYO3A MYO3B MYO5B MYOZ3 N4BP3 NAGPA NBPF15 NCALD NCDN NCEH1 NCMAP NDEL1 NEFL NEFM NEK10 NEK6 NELL1 NEMP2 NEUROD2 NEUROD6 NEUROG2 NFE2L3 NFIX NGB NGEF NGFR NHLH1 NHLRC4 NHSL3 NIPAL2 NIPAL3 NKD2 NLGN4X NLGN4Y NLK NLRP2 NNAT NOS1 NOS1AP NPAS1 NPAS2 NPBWR1 NPBWR2 NPHS1 NPM2 NPR3 NPTN NPTX1 NPTX2 NPY1R NPY5R NR5A1 NRG4 NRGN NRIP3 NRK NSF NTSR1 NUAK1 NUDCD3 NUP62CL NUPR2 NWD2 NXPH4 NXT2 OAF OCA2 OCIAD2 OFD1 OLFM3 OLFM4 OPN1SW OPN3 OPRL1 OR14I1 OR2W3 OR51E1 OR51E2 OR52N4 OSBP2 OSBPL10 OTOS OTP OVOL2 OXCT2 OXGR1 P2RX5 P2RY2 PACSIN3 PAK1 PAK6 PALM2AKAP2 PAMR1 PAPPA PARVB PASK PAX2 PAX7 PCDH11Y PCDHA13 PCDHAC2 PCDHB4 PCDHGA5 PCDHGA7 PCDHGB3 PCDHGC5 PCLO PDE1B PDE4C PDE6A PDGFA PDGFD PDK1 PDXP PDZD7 PGA5 PHF24 PHLDA2 PHYHIP PI4KA PIM3 PIP5K1C PISD PITPNM1 PITPNM3 PITX1 PITX2 PKHD1 PLA2G2A PLA2G3 PLA2G4D PLAAT5 PLAG1 PLAT PLCD3 PLCXD1 PLD6 PLEK2 PLEKHA1 PLEKHG4B PLK2 PLN PLPP7 PLXNA1 PLXND1 PNMA8B PNMA8C PNPLA4 PODNL1 POPDC3 POSTN POU3F1 PP2D1 PPARGC1B PPEF1 PPFIA4 PPFIBP1 PPL PPM1J PPP1R13L PPP1R16B PPP2R5D PPP3R1 PRAC2 PRDM12 PRDM2 PRDM7 PREP PREPL PRKACA PRKAR1B PRKCB PRKCG PRKCZ PROC PROKR2 PRPS2 PRRG3 PRRT3 PRSS16 PRSS3 PRSS56 PRTN3 PSPC1 PTCHD4 PTGFRN PTK2B PTPN3 PTPN9 PTPRU PTX3 PUDP PYGB QPCT QSOX1 R3HDM1 RAB11FIP5 RAB15 RAB26 RAB36 RAB3A RAB3B RAB3D RALB RAP1GAP2 RAP1GDS1 RASEF RASGRF2 RASSF10 RASSF7 RAX RBBP7 RBFOX1 RBFOX3 RBM24 RBP1 RCAN3 RD3 RELL2 RERG RESP18 RFPL2 RFPL4B RFX8 RGS14 RGS4 RGS7BP RGS9 RHBDF1 RHEBL1 RHOBTB2 RHOD RILP RIMBP2 RIMKLA RIMS1 RIMS3 RIN1 RIPPLY3 RNF128 RNF175 RNF212 RNF222 RNF43 ROPN1L ROR2 ROS1 RPH3A RPL39L RPP25 RPS4Y1 RPS6KA3 RS1 RSPH9 RTN4RL1 RTP1 RUSC1 RXFP1 RXFP3 RYR2 SACK1D SACK1F SACK1G SAGE1 SAMD12 SBNO1 SCN1B SCN2A SCN2B SCN4B SCN5A SCN8A SCN9A SCRN1 SDC1 SDK2 SDR42E2 SEC61G SELENOM SEMA3F SEMA4C SEMA4F SEMA7A SEPTIN5 SEPTIN6 SERPIND1 SERPINF1 SERPINI1 SERTAD4 SERTM1 SFRP1 SFRP5 SGCA SH2D4A SH2D5 SH3KBP1 SHANK3 SHH SHQ1 SIAH3 SIX3 SIX6 SLC12A5 SLC12A7 SLC16A10 SLC16A11 SLC18A1 SLC22A10 SLC22A23 SLC22A8 SLC22A9 SLC25A53 SLC26A4 SLC27A2 SLC27A4 SLC30A3 SLC35D4 SLC38A4 SLC39A10 SLC39A4 SLC44A4 SLC45A4 SLC46A2 SLC47A1 SLC4A11 SLC52A1 SLC60A1 SLC66A3 SLC6A17 SLC6A7 SLC7A4 SLC9A1 SLIT2 SMC4 SMIM10L2A SMIM10L2B SMIM17 SMIM24 SMIM43 SMTNL2 SMYD2 SNAP25 SNCA SNCG SNPH SNTG2 SNX10 SOWAHA SOWAHB SOX2 SPAG17 SPAG6 SPATA18 SPATA21 SPATA2L SPATA6L SPCS3 SPECC1 SPEF2 SPMAP2L SPMIP8 SPON2 SPRED3 SPRY1 SPRY4 SPTA1 SPTB SRD5A2 SRY SSC5D SSX2IP ST6GAL2 ST6GALNAC5 ST8SIA5 STAC2 STARD13 STAT4 STMND1 STOML3 STPG1 STRBP STS STX1A STXBP1 SV2B SYAP1 SYNC SYNGR1 SYNPO SYT1 SYT7 TACR2 TAFA3 TAGLN2 TAS2R20 TBL1Y TBR1 TBX1 TBX21 TCEAL6 TCERG1L TCIM TEAD3 TENM3 TENT5B TESC TESMIN TESPA1 TEX2 TFR2 TG TGOLN2 THAP8 THBS1 THBS4 THEM5 THEMIS THSD1 THY1 TIMP1 TIPE1 TJP2 TLL2 TLN2 TLX2 TMEM114 TMEM127 TMEM132C TMEM132D TMEM17 TMEM171 TMEM200B TMEM221 TMEM255B TMEM266 TMEM268 TMEM52 TMEM61 TMEM63B TMSB4Y TMT1B TNFRSF19 TNFRSF4 TNFRSF8 TNFSF14 TNFSF9 TNIP3 TOM1L1 TOR1A TP63 TPBG TPBGL TRABD2A TRANK1 TRAPPC2 TRARG1 TRH TRIB2 TRIM54 TRNP1 TRPA1 TRPM8 TRPV4 TSFM TSHR TSPAN31 TSPY2 TSPYL5 TSTD1 TTC22 TTC39C TTL TUBA4A TUBA4B TWIST1 TWIST2 TXLNB TXLNG UBA1 UBE2E1 UBE3C UCHL1 UGP2 ULBP1 ULBP3 UMODL1 UNC5B UNC5D USP6 USP9X USP9Y UTY VASH2 VASN VAX1 VEGFA VGLL2 VIPR1 VSIG2 VSTM1 VSTM5 VWA1 VWA5B2 VWA7 WDR72 WFDC2 WIPF3 WNT1 WNT10A WNT10B WNT4 WNT6 XG XK YDJC YWHAG YWHAH ZBED1 ZBTB47 ZBTB5 ZBTB7A ZC2HC1C ZCCHC12 ZCCHC18 ZDHHC23 ZDHHC5 ZFX ZFY ZFYVE28 ZMYND10 ZMYND12 ZNF365 ZNF534 ZNF541 ZNF679 ZNF831 ZRSR2 ZSCAN10 ZYG11A

Column: Table_11.xlsx-Sheet1-interactorA_name
Caption: interaction are color coded, details of which are given in Supplementary Tables S10 and **S11**  Click here for additional data file
Genes (43): ANKRD11 CDKL5 CLCN4 CNIH3 CTPS1 DDX3X EIF2S3 GEMIN5 GEMIN8 GPRASP1 H3-3A HPRT1 HSPH1 HTATSF1 KDM4B KDM6A KLF8 KPNA6 MTMR1 NRK NUP62CL NXT2 OFD1 PPAT PPEF1 PRPS2 RBBP7 RNF128 RPS6KA3 RPS6KA4 SEPTIN6 SH3KBP1 SLC4A1AP SMIM10L2B SNRNP35 TBK1 TXLNG UBA1 USP9X WIPF2 ZCCHC12 ZFX ZRSR2

Column: Table_11.xlsx-Sheet1-interactorB_name
Caption: interaction are color coded, details of which are given in Supplementary Tables S10 and **S11**  Click here for additional data file
Genes (40): ABHD5 ALDH1A3 APBB1 ARHGAP25 CLCN4 CTPS1 DOCK4 EIF2S3 GEMIN5 GEMIN8 H3-3A HAUS3 HSPH1 IMPDH2 KDM4B KDM5A KPNA6 LRRC4C MTF2 NRK OFD1 PLD3 PPAT RNF128 RPS6KA3 RPS6KA4 RPS6KB2 SBF2 SEPTIN6 SERPINB8 SH3KBP1 SLC4A1AP SNRNP35 SNRPG TBK1 TXLNG UBL7 WIPF2 ZCCHC12 ZNF512B

Column: fonc-11-699594.nxml--LGG_GBM
Caption: GBM and LGG was independent of the number of genes present in the modules (**Table 2**)  Table showing differentially expressed genes, their significant modules (network) obtained, and their ontological significance in males over females in GBM and LGGGBM significant genes upregulated in malesSLC51BOTOAMFAP2LINC00836CD36SLC14A1GPD1YBX2TPTEP1DHRS9TP63GBM significant genes downregulated in malesDLK1DBX2PUDPZFXLGGLGG significant genes upregulated in malesTGOLFM4LGG significant genes downregulated in malesPOSTNFGF10RASEFMCOLN3CHI3L1PAX2CD70EYA4CDH19HS3ST3B1ULBP3CLEC5ATMEM114P2RY2COL9A3DPEP1TARIDLNCTAM34ALZTS1CXCL10MIR3681HGFBXO39THEGLCGASH2D4AC2orf91CCN4TXLNBLURAP1L-AS1FBLN7VSTM1HABP2TSTD1LINC02432MMRN1CHST8NXPH4FOXI3ETV7METTL7BCCDC8NCMAPKIAA2012-AS1MIR34AHGARSJTMEM61
Genes (53): ARSJ CCDC8 CCN4 CD36 CD70 CDH19 CGA CHI3L1 CHST8 CLEC5A COL9A3 CXCL10 DBX2 DHRS9 DLK1 DPEP1 ETV7 EYA4 FBLN7 FBXO39 FGF10 FOXI3 GPD1 HABP2 HS3ST3B1 LZTS1 MCOLN3 MFAP2 MMRN1 NCMAP NXPH4 OLFM4 OTOA P2RY2 PAX2 POSTN PUDP RASEF SH2D4A SLC14A1 SLC51B SPMAP2L TG TMEM114 TMEM61 TMT1B TP63 TSTD1 TXLNB ULBP3 VSTM1 YBX2 ZFX

Column: Table_8.xlsx-Sheet1-GeneID
Caption: that are both differentially expressed and methylated in GB and LGG (complete list in **Supplementary Tables S8**)  Click here for additional data file
Genes (18): CDK16 CHM DDX3X EIF1AX FGF13 KDM5C KDM6A NLGN4X NLGN4Y PUDP SMS STS SYAP1 TXLNG UBA1 USP9X ZFX ZRSR2

Column: Table_8.xlsx-Sheet1-Gene_Symbol
Caption: that are both differentially expressed and methylated in GB and LGG (complete list in **Supplementary Tables S8**)  Click here for additional data file
Genes (19): CDK16 CHM DDX3X EIF1AX FGF13 KDM5C KDM6A NLGN4X NLGN4Y NOX5 PUDP SMS STS SYAP1 TXLNG UBA1 USP9X ZFX ZRSR2

Column: Table_8.xlsx-Sheet2-Gene_Symbol; Table_8.xlsx-Sheet2-Gene_Symbol_1
Caption: that are both differentially expressed and methylated in GB and LGG (complete list in **Supplementary Tables S8**)  Click here for additional data file
Genes (17): CDK16 CHM DDX3X EIF1AX FGF13 KDM5C KDM6A NOX5 PUDP SMS STS SYAP1 TXLNG UBA1 USP9X ZFX ZRSR2

Column: Table_10.xlsx-Sheet1-interactorA_name
Caption: entities with types of interaction are color coded, details of which are given in **Supplementary Tables S10**  Click here for additional data file
Genes (20): ATP6V1F BAP1 CDK16 DDX3X FGF13 KDM4B KDM5C KDM6A MAX MEX3C NOX5 PUDP SMS SYAP1 TXLNG UBA1 UBL7 UCHL3 USP9X ZFX

Column: Table_10.xlsx-Sheet1-interactorB_name
Caption: entities with types of interaction are color coded, details of which are given in **Supplementary Tables S10**  Click here for additional data file
Genes (21): ARHGAP25 ATP6V1F BAP1 CDK16 DDX3X ENOPH1 GDA GEMIN5 KDM4B KDM5C KDM6A MALT1 MAPK8IP2 MAX MEX3C PUDP SMS UBA1 UBL7 UCHL3 USP5

Column: Table_4.xlsx-Without_Stratification-ENSG_ID; Table_4.xlsx-Without_Stratification-gene_symbol
Caption: S3. In LGG, 26 genes were differentially expressed, with 17 being upregulated in males (**Supplementary Table S4**)  Click here for additional data file
Genes (18): CD99 DDX3Y EIF1AX EIF1AY EIF2S3 KDM5C KDM6A NLGN4Y PCDH11Y PLCXD1 RPS4Y1 TMSB4Y UMPS USP9Y UTY ZFX ZFY ZRSR2

Column: Table_4.xlsx-Wildtype_IDH1-ENSEMBL; Table_4.xlsx-Wildtype_IDH1-SYMBOL
Caption: S3. In LGG, 26 genes were differentially expressed, with 17 being upregulated in males (**Supplementary Table S4**)  Click here for additional data file
Genes (12): DDX3Y EIF1AY FAM184B MIX23 NLGN4Y PCDH11Y RPS4Y1 TMSB4Y ULBP2 USP9Y UTY ZFY

Column: Table_1.xlsx-Sheet1-GeneID
Caption: all the significantly differentially expressed genes in GB and LGG can be found in **Supplementary Tables S1**  Click here for additional data file
Genes (163): AARD ABCC12 ACP5 ADAM33 ADAMDEC1 ADTRP AK4 ANO3 ARHGEF16 ASB2 BMP5 BTN1A1 C1QTNF1 CACNG3 CAMKK1 CBLN2 CCDC136 CCKAR CCL19 CCSER1 CD36 CDC14C CDK16 CHM CHRM1 CIDEA COX6A2 CPA3 CRYM CTAG2 CYP4X1 DDX3X DDX3Y DDX43 DHRS13 DHRS9 DLK1 DNM1 ECEL1 EDARADD EIF1AX EIF1AY EIF2S3 ELOVL3 EPHA5 FADS6 FEV FGF13 FGF17 FSTL5 GABRA4 GABRB2 GEMIN8 GLRA3 GLT1D1 GPD1 GPR39 GPR83 GPR88 GRIN1 GSDMC HPCA HPCAL4 HTR1D HTR1E HTRA4 IPCEF1 ITPRID1 JCHAIN KCNB2 KCNK17 KCTD4 KDM5C KDM5D KDM6A KHDRBS2 LCNL1 LHX8 LILRB5 LYPD8 MAGEC1 MFAP2 MIMS1 MPEG1 NECAB2 NEUROD2 NEUROD6 NKX2-1 NLGN4X NLGN4Y NOTUM NRGN NWD2 ODAPH OPALIN OTOA OTOG PCDH11Y PHYHIP PLPP3 PRDM13 PUDP RAP1GAP2 RELN RGS2 RGS4 RIPK4 RNMT ROR1 RPS4X RPS4Y1 RPS4Y2 SEPTIN14 SFRP2 SLC14A1 SLC17A6 SLC24A5 SLC30A3 SLC35F5 SLC51B SLC6A7 SLC8A2 SLPI SMC1A SMS SPESP1 SRRM4 SRY SSTR1 STS STUM STX1A STYK1 SYAP1 SYN2 SYNDIG1L TBL1Y TMEM130 TMEM151B TMEM272 TMSB4Y TNF TNFRSF9 TNXB TP63 TPSAB1 TPSB2 TRIM48 TSHR TTC24 TWSG1 TXLNG UBA1 USP9X USP9Y UTY VEPH1 WDR72 YBX2 ZFX ZFY ZNF716 ZRSR2

Column: Table_1.xlsx-Sheet1-Gene_Symbol
Caption: all the significantly differentially expressed genes in GB and LGG can be found in **Supplementary Tables S1**  Click here for additional data file
Genes (165): AARD ABCC12 ACP5 ADAM33 ADAMDEC1 ADTRP AK4 ANO3 ARHGEF16 ASB2 BMP5 BTN1A1 C1QTNF1 CACNG3 CAMKK1 CBLN2 CCDC136 CCKAR CCL19 CCSER1 CD36 CDC14C CDK16 CHM CHRM1 CIDEA COX6A2 CPA3 CRYM CTAG2 CYP4X1 DDX3X DDX3Y DDX43 DHRS13 DHRS9 DLK1 DNM1 ECEL1 EDARADD EIF1AX EIF1AY EIF2S3 ELOVL3 EPHA5 FADS6 FEV FGF13 FGF17 FSTL5 GABRA4 GABRB2 GEMIN8 GLRA3 GLT1D1 GPD1 GPR39 GPR83 GPR88 GRIN1 GSDMC HPCA HPCAL4 HTR1D HTR1E HTRA4 IPCEF1 ITPRID1 JCHAIN KCNB2 KCNK17 KCTD4 KDM5C KDM5D KDM6A KHDRBS2 LCNL1 LHX8 LILRB5 LYPD8 MAGEC1 MFAP2 MIMS1 MPEG1 NECAB2 NEUROD2 NEUROD6 NKX2-1 NLGN4X NLGN4Y NOTUM NOX5 NRGN NWD2 ODAPH OPALIN OTOA OTOG PCDH11Y PHYHIP PLPP3 PRDM13 PUDP RAP1GAP2 RELN RGS2 RGS4 RIPK4 RNMT ROR1 RPS4X RPS4Y1 RPS4Y2 SEPTIN14 SFRP2 SLC14A1 SLC17A6 SLC24A5 SLC30A3 SLC35F5 SLC51B SLC6A7 SLC8A2 SLPI SMC1A SMS SPESP1 SRRM4 SRY SSTR1 STS STUM STX1A STYK1 SYAP1 SYN2 SYNDIG1L TBL1Y TMC6 TMEM130 TMEM151B TMEM272 TMSB4Y TNF TNFRSF9 TNXB TP63 TPSAB1 TPSB2 TRIM48 TSHR TTC24 TWSG1 TXLNG UBA1 USP9X USP9Y UTY VEPH1 WDR72 YBX2 ZFX ZFY ZNF716 ZRSR2

Column: Table_3.xlsx-without_stratification-ENSG_ID; Table_3.xlsx-without_stratification-gene_symbol
Caption: were upregulated in males over females and seven were downregulated in males over female (**Supplementary Table S3**)  Click here for additional data file
Genes (17): B4GALT3 DDX3Y EIF1AX EIF1AY ERCC5 HBP1 KDM5C KDM6A NLGN4Y PTCD1 RND1 RPS4Y1 TMSB4Y USP21 USP9Y UTY ZFY

Column: Table_3.xlsx-IDH1_wildtype-ENSGID; Table_3.xlsx-IDH1_wildtype-gene_symbol
Caption: were upregulated in males over females and seven were downregulated in males over female (**Supplementary Table S3**)  Click here for additional data file
Genes (17): ANO5 ARHGAP6 CCDC125 CCDC87 DCDC2B DDX3Y EIF1AY HOXA1 KDM5C MIPEP NLGN4Y PDE1C RPS4Y1 TMSB4Y USP9Y UTY ZFY

Column: Table_9.xlsx-Sheet1-GeneID
Caption: expressed and methylated in GB and LGG (complete list in Supplementary Tables S8 and **S9**)  Click here for additional data file
Genes (49): ANKRD11 ATP2B3 AWAT2 CDKL5 CHM CLCN4 CNIH3 DDX3X DDX3Y EIF2S3 FRMPD3 FRMPD4 GEMIN8 GPR143 GPRASP1 HPRT1 HTATSF1 IL1RAPL2 ITIH6 KCND1 KDM6A KLF8 KLHL34 MAOB MTMR1 NLGN4X NLGN4Y NRK NUP62CL NXT2 OFD1 PPEF1 PRPS2 PRRG3 RBBP7 RNF128 RPS6KA3 SEPTIN6 SH3KBP1 SLC25A53 SMIM10L2A SMIM10L2B TXLNG UBA1 USP9X XG ZCCHC12 ZFX ZRSR2

Column: Table_9.xlsx-Sheet1-Gene_Symbol
Caption: expressed and methylated in GB and LGG (complete list in Supplementary Tables S8 and **S9**)  Click here for additional data file
Genes (50): ANKRD11 ATP2B3 AWAT2 CDKL5 CHM CLCN4 CNIH3 DDX3X DDX3Y EIF2S3 FRMPD3 FRMPD4 GEMIN8 GPR143 GPRASP1 HPRT1 HTATSF1 IL1RAPL2 ITIH6 KCND1 KDM6A KLF8 KLHL34 MAOB MTMR1 NLGN4X NLGN4Y NRK NUP62CL NXT2 OFD1 PPEF1 PRPS2 PRRG3 RBBP7 RNF128 RPS6KA3 SEPTIN6 SH3KBP1 SLC25A53 SMIM10L2A SMIM10L2B TCEAL6 TXLNG UBA1 USP9X XG ZCCHC12 ZFX ZRSR2
